Paper: PMC2699875
Gene lists read by software from the paper's tables and supplementary files (Rummagene). Names were converted to human gene symbols, whatever the organism studied; row order is not kept.

Column: zdb1488.nxml--Symbol
Caption: were confirmed to have significant changes in the CR compared with the AL group (**Table 3**)  Genes confirmed by RT-qPCR in skeletal musclePLPLPFKFB2PLA2G4CPPP1R2P3IGF1IGFBP2IRF2BP2SIRT1CATDIO3SGK1USP18DRG2IL6STIRS1IRS2INSRPIK3R1SLC2A4DHX9FOXL2STAT3AQP1NAV2RTN3UCRCTMEM159
Genes (28): AQP1, CAT, DHX9, DIO3, DRG2, FOXL2, IGF1, IGFBP2, IL6ST, INSR, IRF2BP2, IRS1, IRS2, LDAF1, LPL, NAV2, OCA2, PFKFB2, PIK3R1, PLA2G4C, PPP1R2B, RTN3, SGK1, SIRT1, SLC2A4, STAT3, UQCR10, USP18
